Paper: PMC13735909
Source: Rummagene, which extracts columns of genes from supplementary tables. Genes are given as human symbols even where the study used another organism, and not in the table's order.

Column: v1.xml-Table_1-Gene
Genes (9): ENO1 HUWE1 LIFR MRAS NFE2L2 NRAS PPP1CC SHOC2 YAP1

Column: atm-14-5-66-supplementary.pdf-4-Unnamed_0
Genes (5): ENO1 HRAS LIFR MRAS NFE2L2

Column: atm-14-5-66-supplementary.pdf-8-Unnamed_0
Genes (5): ENO1 HRAS HUWE1 MET MRAS

Column: atm-14-5-66-supplementary.pdf-12-Unnamed_0
Genes (5): ENO1 HUWE1 MET NRAS PPP1CC

Column: atm-14-5-66-supplementary.pdf-14-Unnamed_0
Genes (6): KRAS LZTR1 RGS3 SHOC2 YAP1 ZDHHC7

Column: atm-14-5-66-supplementary.pdf-16-GENE
Genes (7): HRAS HUWE1 KRAS MRAS NRAS SCRIB YAP1
